Paper: PMC5814155
Source: Rummagene, which extracts columns of genes from supplementary tables. Genes are given as human symbols even where the study used another organism, and not in the table's order.

Column: oncotarget-09-5517-s005.docx-0-Symbol
Caption: of miR-17 by TargetScan analysis (Figure 6A). We identified 33 direct targets of miR-17 (**Supplementary Table 4**)
Genes (31): ARHGEF18 ARHGEF3 ATXN1 ATXN1L BTBD10 CC2D1A E2F5 EGLN3 FANCI FRMD4A FYCO1 ITPRIPL2 MASTL NAGK PKD1 PLEKHA3 POLR3G PTPN21 RAB11FIP5 RAB22A SLC36A1 STAT3 SYAP1 TRIM3 TRIM37 TRIP10 TSC22D2 VEGFA VLDLR ZHX2 ZNFX1
